Paper: PMC13562513
Source: Rummagene, which extracts columns of genes from supplementary tables. Genes are given as human symbols even where the study used another organism, and not in the table's order.

Column: 41598_2026_56189_MOESM10_ESM.xlsx-Suppl_table_9-Gene
Genes (833): ABCA8 ABCG2 ABO ACOT11 ACOX2 ACP3 ACSF2 ACSS3 ACTA2 ACTC1 ACTG2 ADAM2 ADAM33 ADAMTS15 ADAMTS5 ADAMTS9 ADARB2 ADCY5 ADD2 ADGRA2 ADGRF5 ADGRL2 ADRA1A ADRA1D AGR3 AHNAK2 AIDA AJAP1 AKAP19 ALDH1A2 ALDH2 ALOX15 ALOX15B AMH ANGPT1 ANGPTL1 ANGPTL3 ANGPTL4 ANKRD29 ANKRD34B ANKRD35 ANLN ANO4 ANO5 ANPEP ANXA8 AOC3 AOX1 APLN APOBEC3C AREG ARHGAP20 ARHGAP23 ARHGDIG ARK2C ARMCX1 ARMCX4 ART4 ASB2 ASB5 ASB9 ASF1B ASPA ASPM ASXL3 ATCAY ATOH8 ATP12A ATP1A2 ATP2B4 ATP8A2 ATRNL1 AURKA AURKB AVPI1 B3GALT2 B3GNT6 B4GALNT4 BEGAIN BHMT2 BIRC5 BLM BMP3 BMP6 BMPER BNIPL BPIFB1 BSN BUB1 BUB1B C13orf46 C16orf89 C1QTNF1 C3orf70 C7 CA11 CA14 CACHD1 CACNA1D CACNA2D3 CACNG4 CADPS CAMK1G CAMK2N1 CAND2 CAP2 CAPN8 CARTPT CASQ1 CAV1 CAV2 CAVIN2 CBX2 CCBE1 CCDC169 CCDC68 CCDC69 CCDC78 CCDC8 CCK CCL2 CCNA2 CCNB2 CCNO CD163L1 CD177 CD207 CD38 CD40 CDC20 CDC42EP5 CDC45 CDC6 CDCA3 CDCA5 CDCA8 CDH22 CDH3 CDH7 CDHR1 CDK1 CDKN3 CEL CELSR3 CEND1 CENPE CENPF CEP55 CES1 CFAP157 CFAP251 CFB CFD CFTR CHI3L2 CHODL CHRDL1 CHRM1 CIT CKM CKMT2 CKS2 CLCA2 CLCA4 CLDN5 CLIC6 CLU CLVS2 CMYA5 CNN1 CNTFR CNTLN COL10A1 COL11A1 COL13A1 COL17A1 COL1A1 COL23A1 COL2A1 COL4A6 COL7A1 COL9A1 COMP COX7A1 COXFA4L3 CPA3 CPA6 CPAMD8 CPNE6 CPXM1 CRISP3 CRTAC1 CRYAB CSF3 CSPG4 CSRP1 CST2 CTF1 CTHRC1 CTNND2 CX3CL1 CXCL1 CXCL14 CXCL17 CXCL2 CXCL3 CXCL5 CXCL6 CYP24A1 CYP27A1 CYP2U1 CYP3A5 CYP4B1 CYP4F12 CYP4F22 DAB1 DAPL1 DDIT4L DEFA6 DEFB1 DEPDC1B DES DGAT2 DGKG DIO1 DIRAS2 DIRAS3 DKK1 DKK3 DLGAP5 DLK2 DLX1 DLX2 DMKN DNAJB5 DNMT3B DOK7 DPT DSC3 DTL DUOX1 DUOX2 DUOXA1 DUSP15 DUSP26 DUSP5 E2F1 E2F2 EDA2R EDARADD EDN3 EFNA5 EFNB3 EFS EGR1 EGR3 ENPP6 ENTREP2 EPHA2 EPPK1 ERG ERN2 ERP27 ESPL1 ETS2 ETV1 ETV4 ETV5 EVC2 EXO1 EYA1 EYA4 F10 F5 FABP3 FAM107A FAM111B FAM124A FAM167A FANCA FAT2 FAT3 FAXDC2 FBLN1 FBXO17 FCGBP FGF10 FGF2 FGF7 FGFR2 FHL1 FHL2 FLNA FLNC FLRT3 FMO2 FOSL1 FOXD1 FOXF1 FOXF2 FOXI1 FOXM1 FOXN1 FOXQ1 FREM2 FRMD6 FST FXYD6 FZD8 G0S2 GABRE GABRP GALNT5 GAS1 GAS2 GATA3 GCNT4 GCOM1 GDA GFRA1 GINS1 GIPC2 GIPR GJA1 GJB3 GJB5 GLB1L3 GLIS1 GNAL GNAO1 GPRASP1 GPRIN1 GPX2 GPX3 GSTA1 GSTM2 GSTM3 GSTM4 GSTM5 GSTP1 GTSE1 H3C10 HACD1 HAPLN2 HAS3 HBEGF HECW1 HFE HIF3A HJURP HLF HMMR HOXD10 HOXD13 HPGD HPGDS HPSE2 HR HRH2 HS3ST3A1 HSD11B1 HSD17B13 HSD17B6 HSPA4L HSPB6 HSPB7 HSPB8 ID1 ID4 IER3 IGF1 IGSF1 IHH IL6 INAVA INHBA INKA1 INMT INSM1 IP6K3 IQGAP3 IRAG1 ISM2 ISX ITGB4 ITGB6 ITGBL1 ITIH5 ITM2C ITPRIPL1 JAM3 JCAD JPH2 JPH4 KANK4 KCNAB1 KCNIP3 KCNJ15 KCNJ8 KCNMB1 KCNN3 KCNQ5 KHDRBS3 KIAA1210 KIF15 KIF18B KIF20A KIF23 KIF2C KIF4A KIFC1 KIT KL KLHL41 KLK10 KNL1 KRT13 KRT14 KRT15 KRT16 KRT17 KRT23 KRT4 KRT5 KRT6A KRT7 KY L3MBTL4 LAMB3 LAMP5 LBH LDB3 LGR6 LIMS2 LINGO1 LMAN1L LMOD1 LOX LPAR1 LRP4 LRRC2 LRRC31 LRRC7 LRRN1 LSAMP LTF LY6L LYVE1 MAL MAMLD1 MAP1A MAPK8IP2 MASP1 MCC MDK MEIS2 MELK MEX3A MFSD2A MGAT5B MIPEP MISP MKI67 MMP11 MMP28 MNX1 MPP2 MPZ MRGPRF MS4A2 MSLN MSMB MSRB3 MT1A MT1E MT1F MT1G MT1M MT1X MT2A MUC4 MYBL2 MYH11 MYH3 MYH6 MYH7B MYL3 MYL9 MYLK MYO6 MYOCD MYOZ3 NAALAD2 NAV2 NBL1 NCAM1 NCAPD3 NCAPG NCAPH NCOA7 NDNF NDP NECAB1 NECTIN3 NEFH NEK2 NELL1 NELL2 NES NFE2L3 NGFR NHS NHSL1 NKAIN1 NKD1 NNAT NPPC NR4A1 NRG1 NRG2 NRG4 NRK NTN1 NTRK3 NUF2 NYNRIN OBSCN OGDHL OGN OLFM4 ONECUT2 OPRK1 ORC6 ORM1 ORM2 OVOL1 P2RX1 P3H2 P3H3 PAGE4 PAH PAK3 PBK PCDH7 PCDH8 PCDH9 PCDHB10 PCDHB11 PCDHB16 PCDHB2 PCDHB8 PCDHB9 PCDHGA1 PCDHGA6 PCOLCE2 PCP4 PCP4L1 PDE1C PDE5A PDK4 PDLIM4 PDPN PDZRN4 PEBP4 PENK PER1 PEX10 PGAP4 PGF PGM5 PGR PHYHD1 PHYHIP PHYHIPL PI16 PINLYP PIPOX PKDCC PKMYT1 PLA1A PLAC9 PLAG1 PLCH1 PLCH2 PLCL1 PLIN4 PLK1 PLP1 PLPP7 PLPPR1 PNCK PNMA5 POPDC2 POPDC3 POTEM PPARGC1A PPP1R12B PPP1R14A PPP1R1A PRAME PRDM8 PRICKLE2 PRIM2 PRIMA1 PRKCB PRKCQ PROK1 PROM1 PRR11 PRR16 PRSS21 PTCHD1 PTGDS PTGIS PTGR1 PTK6 PTN PTPRQ PTPRR PYGM QPRT RAB7B RAB9B RARRES1 RARRES2 RASL12 RBFOX3 RBP1 RBP7 RDH16 RELN RFX6 RGN RGS11 RIPPLY3 RLN2 RND2 RNF112 RNF39 ROBO3 ROPN1B ROR2 RPRM RRM2 RSPO1 RYR1 S100A14 S100A16 S100A2 S100A8 S100A9 S100B S100P S1PR5 SAA1 SACK1B SALL3 SCAMP5 SCGB1A1 SCGB1D2 SCGB3A1 SCIN SCN2A SCN2B SCN7A SCNN1A SCNN1B SCNN1G SEMA3A SEMA3D SEMA4G SEMA6D SEMG2 SERPINA3 SERPINA5 SERPINB5 SERPINF2 SEZ6L SFRP4 SGCA SGCD SGK1 SHISA6 SHISA9 SHISAL1 SKA3 SLC10A7 SLC14A1 SLC16A5 SLC18A2 SLC22A17 SLC24A3 SLC26A3 SLC2A4 SLC2A5 SLC2A6 SLC2A9 SLC34A2 SLC38A4 SLC38A5 SLC39A2 SLC44A5 SLC47A1 SLC4A11 SLC5A8 SLC60A1 SLC7A4 SLC8A1 SLCO1A2 SMIM10 SMOC1 SMTN SNAI2 SNAP91 SNCAIP SNCG SOCS3 SORBS1 SORCS1 SOX15 SOX17 SPAG5 SPART SPC24 SPEG SPOCK3 SPON1 SPRY3 SRARP SRCIN1 SRD5A2 SRL SRPX ST18 ST8SIA1 STAC STAC2 STARD8 STMN2 STOX2 SV2B SVIL SYNM SYNPO2 SYP TACC3 TAMALIN TBX5 TCEAL2 TDO2 TDRD1 TEDC2 TENM3 TENT5B TF TFCP2L1 TG TGFB1I1 TGFB3 TGFBR3 TGM1 TGM4 THSD7B TICRR TK1 TMEM100 TMEM132C TMEM158 TMEM220 TMEM252 TMEM26 TMEM35A TMEM40 TMEM45B TMEM59L TMLHE TNFRSF19 TNS1 TNS4 TOP2A TOX3 TP63 TPM2 TPSAB1 TPSB2 TPX2 TRHDE TRIM29 TRIM46 TRIM63 TRIP13 TRO TROAP TRPC4 TRPC6 TRPV4 TSLP TSPAN19 TTK TVP23A TWIST2 UBE2C UBE2QL1 UBE2T UBXN10 UGT2B15 UHRF1 UPK1A VCL VEGFA VGF VILL VIT VSIG2 VSNL1 VSTM2A VSTM4 VTCN1 VWA5A VWA5B1 WFDC2 WIF1 WNT11 WNT3A ZMYND10 ZNF154 ZNF185 ZNF367 ZNF467 ZNF473 ZNF516 ZNF726 ZSCAN1
